Gene lists read by software from the paper's tables and supplementary files (Rummagene). Names were converted to human gene symbols, whatever the organism studied; row order is not kept.

Genes (7): MMP2 FLT1 MMP9 KDR PGF VEGFA TIMP1
Column: TSWJ2012-523840.pdf-1-Gene; TSWJ2012-523840.pdf-3-Unnamed_0; TSWJ2012-523840.nxml--Antibody
Caption: the scoring of the immunoreactivity for all of the antibodies studied are shown in **Table 3**  Immunoreactivity scores for antibodies in lung derived from cancer resection, transplant biopsy, and pneumothoraxBLVEGFAPGFFLT1KDRMMP-2MMP-9TIMP-1TIMP-2

Genes (10): B2M TIMP1 MMP9 KDR PGF HPRT1 VEGFA MMP2 FLT1 GUSB
Column: TSWJ2012-523840.nxml--Gene

Paper: PMC3346271
